Gene lists read by software from the paper's tables and supplementary files (Rummagene). Names were converted to human gene symbols, whatever the organism studied; row order is not kept.

Genes (8): ACTN1, ETV6, FYB1, NBEAL2, PRKACG, RBM8A, SLFN14, SRC
Column: iplt-28-014.nxml--Gene

Paper: PMC5359778
